Paper: PMC11473359 (part 1 of 3)
Source: Rummagene, which extracts columns of genes from supplementary tables. Genes are given as human symbols even where the study used another organism, and not in the table's order.

Column: 44161_2024_545_MOESM2_ESM.xlsx-Table_16-Table_16_Information_of_genetic_instruments_used_for_Mendelian_randomization_MR_analysis; 44161_2024_545_MOESM2_ESM.xlsx-Table_16-Unnamed_2; 44161_2024_545_MOESM2_ESM.xlsx-Table_13-Table_13_MR_Steiger_analysis_to_infer_the_MR_causal_orientation
Genes (1810): AAMDC, AARSD1, ABL1, ABO, ACAA1, ACADM, ACADSB, ACAN, ACE, ACHE, ACOX1, ACP1, ACP5, ACP6, ACRBP, ACRV1, ACTA2, ACVRL1, ACY3, ACYP1, ADA, ADA2, ADAM12, ADAM15, ADAM22, ADAM23, ADAM8, ADAMTS1, ADAMTS13, ADAMTS15, ADAMTS16, ADAMTS4, ADAMTS8, ADAMTSL2, ADAMTSL5, ADD1, ADGRB3, ADGRD1, ADGRE1, ADGRE2, ADGRE5, ADGRG1, ADH1B, ADH4, ADIPOQ, ADM, AFAP1, AFP, AGER, AGR2, AGRN, AGRP, AGT, AGXT, AHCY, AHNAK, AHNAK2, AHSG, AIF1, AIF1L, AK1, AKR1B1, AKR1C4, AKR7L, AKT3, ALCAM, ALDH1A1, ALDH3A1, ALDH5A1, ALPP, AMBN, AMIGO2, AMN, AMOTL2, AMPD3, AMY2A, AMY2B, ANG, ANGPT1, ANGPT2, ANGPTL1, ANGPTL2, ANGPTL3, ANGPTL4, ANKMY2, ANKRD54, ANPEP, ANXA1, ANXA10, ANXA11, ANXA2, ANXA4, ANXA5, AOC1, AOC3, AP1G2, AP3B1, APBB1IP, APCS, APEX1, APOA1, APOA2, APOA4, APOBR, APOC1, APOD, APOE, APOF, APOH, APOL1, APOM, APP, APPL2, APRT, ARB2A, AREG, ARFIP1, ARG1, ARHGAP25, ARHGAP45, ARHGEF10, ARHGEF5, ARL2BP, ARSA, ARSB, ART3, ART5, ASAH1, ASAH2, ASGR1, ASGR2, ASPN, ASPSCR1, ASRGL1, ATP5IF1, ATP6V1G2, ATRAID, ATRN, ATXN10, ATXN3, AXIN1, AXL, AZU1, B3GNT7, B4GALT1, B4GAT1, BACC1, BACH1, BAG3, BAIAP2, BAMBI, BANK1, BCAM, BCAN, BCAT1, BCHE, BCL2, BCL2L15, BCR, BDNF, BGLAP, BID, BIN2, BLMH, BLNK, BMP6, BMPER, BNIP3L, BOC, BOLA1, BPIFA2, BPIFB1, BPIFB2, BRSK2, BSG, BST1, BST2, BTC, BTD, BTN1A1, BTN2A1, BTN3A2, C1QA, C1QL2, C1QTNF1, C1QTNF5, C1QTNF6, C1QTNF9, C1R, C1S, C1orf116, C1orf56, C2, C2CD2L, C2orf69, C3, C4BPB, C5, C6orf58, C7, C8B, CA1, CA11, CA12, CA13, CA2, CA3, CA4, CA5A, CA6, CACNB3, CACYBP, CALB2, CALCA, CALCB, CALCOCO1, CALCOCO2, CAMKK1, CANT1, CAPG, CARHSP1, CASP1, CASP10, CASP3, CASP7, CASP8, CASP9, CAT, CBLIF, CBLN4, CBS, CC2D1A, CCDC134, CCDC50, CCDC80, CCER2, CCL11, CCL13, CCL14, CCL15, CCL16, CCL17, CCL18, CCL19, CCL2, CCL20, CCL21, CCL23, CCL24, CCL25, CCL26, CCL27, CCL28, CCL3, CCL4, CCL5, CCL7, CCL8, CCN1, CCN2, CCN3, CCN4, CCN5, CCND2, CCS, CD101, CD109, CD14, CD160, CD163, CD164, CD164L2, CD177, CD2, CD200, CD200R1, CD207, CD209, CD22, CD226, CD27, CD274, CD276, CD28, CD2AP, CD300A, CD300C, CD300E, CD300LF, CD300LG, CD302, CD33, CD34, CD36, CD38, CD4, CD40, CD46, CD48, CD5, CD55, CD58, CD59, CD5L, CD6, CD69, CD7, CD70, CD72, CD74, CD79B, CD80, CD83, CD84, CD86, CD8A, CD93, CDA, CDC27, CDCP1, CDH1, CDH15, CDH17, CDH2, CDH23, CDH5, CDH6, CDHR1, CDHR2, CDHR5, CDKN1A, CDNF, CDSN, CEACAM1, CEACAM16, CEACAM19, CEACAM20, CEACAM21, CEACAM5, CEACAM6, CEACAM8, CEBPB, CELA2A, CELA3A, CELSR2, CEMIP2, CENPF, CEP112, CEP152, CEP170, CEP20, CEP43, CEP85, CERT1, CES1, CETN3, CFB, CFC1, CFD, CFH, CFHR2, CFHR4, CFHR5, CFI, CGA, CGREF1, CHAC2, CHCHD10, CHCHD6, CHGA, CHGB, CHI3L1, CHIT1, CHL1, CHLSN, CHMP1A, CHMP6, CHRDL2, CIAPIN1, CILP, CIT, CKAP4, CLEC10A, CLEC11A, CLEC12A, CLEC14A, CLEC1A, CLEC1B, CLEC3B, CLEC4A, CLEC4C, CLEC4D, CLEC4G, CLEC4M, CLEC5A, CLEC6A, CLEC7A, CLGN, CLIC5, CLIP2, CLMP, CLPS, CLSTN3, CLU, CLUL1, CMC1, CNDP1, CNP, CNPY4, CNTN1, CNTN2, CNTN3, CNTN4, CNTN5, CNTNAP2, CNTNAP4, COCH, COL15A1, COL18A1, COL24A1, COL28A1, COL2A1, COL4A1, COL5A1, COL6A3, COMMD1, COMP, COMT, COQ7, CPA1, CPA2, CPA4, CPB1, CPB2, CPE, CPM, CPOX, CPPED1, CPQ, CPTP, CPVL, CPXM1, CPXM2, CR1, CR2, CRACR2A, CRADD, CREG1, CRELD1, CRELD2, CRH, CRHBP, CRIM1, CRIP2, CRIPTO, CRISP2, CRISP3, CRNN, CRTAC1, CRTAM, CRYBB1, CRYBB2, CRYGD, CRYM, CRYZL1, CSF1, CSF2, CSF2RB, CSF3, CSF3R, CSPG4, CST1, CST3, CST5, CST6, CST7, CSTB, CTBS, CTF1, CTHRC1, CTRB1, CTRC, CTRL, CTSB, CTSC, CTSD, CTSE, CTSF, CTSH, CTSL, CTSO, CTSS, CTSV, CWC15, CX3CL1, CXADR, CXCL1, CXCL10, CXCL11, CXCL12, CXCL13, CXCL14, CXCL16, CXCL17, CXCL5, CXCL6, CXCL8, CXCL9, CYB5R2, CYTL1, DAG1, DAPK2, DAPP1, DBH, DBI, DBN1, DBNL, DCBLD2, DCC, DCN, DCTD, DCTPP1, DCXR, DDAH1, DDC, DDHD2, DDI2, DDR1, DDT, DGCR6, DHRS4L2, DKK1, DKK3, DKK4, DKKL1, DLK1, DLL1, DNAJA4, DNAJB1, DNAJB14, DNAJB6, DNAJC21, DNAJC6, DNER, DNM1, DNMBP, DNPEP, DNPH1, DOC2B, DOK2, DPEP1, DPP10, DPP4, DPP6, DPT, DPY30, DRAXIN, DRC8, DSC2, DSCAM, DSG2, DSG3, DSG4, DTD1, DTX3, DTYMK, DUSP29, DXO, DYNLT1, EBAG9, ECHDC3, ECHS1, ECI2, ECM1, EDAR, EDDM3B, EDIL3, EDN1, EFEMP1, EFHD1, EFNA1, EGF, EGFL7, EGFLAM, EGFR, EGLN1, EHBP1, EHD3, EIF2AK2, EIF2AK3, EIF4G3, EIF5, ELN, ELOA, ENAH, ENDOU, ENG, ENO2, ENO3, ENPEP, ENPP2, ENPP5, ENPP6, ENPP7, ENSA, ENTPD5, ENTPD6, ENTR1, EPGN, EPHA1, EPHA2, EPHA4, EPHB4, EPHB6, EPHX2, EPPK1, EPS8L2, ERBB2, ERBB4, ERC2, EREG, ERI1, ERMAP, ERN1, ESM1, ESYT2, EVI5, EXTL1, F10, F11, F11R, F12, F13B, F2, F2R, F3, F7, FABP1, FABP2, FABP3, FABP4, FABP5, FABP6, FABP9, FADD, FAM13A, FAM171B, FAM20A, FAM3B, FAM3C, FAM3D, FAP, FARSA, FAS, FASLG, FBLN2, FBN2, FBP1, FCAMR, FCAR, FCER1A, FCER2, FCGR2A, FCGR2B, FCN1, FCN2, FCRL1, FCRL2, FCRL3, FCRL5, FCRL6, FCRLB, FDX1, FES, FETUB, FGF2, FGF21, FGF23, FGF5, FGFBP1, FGFBP2, FGFBP3, FGFR2, FGFR4, FGL1, FGR, FHIT, FIS1, FKBP1B, FKBP4, FKBP5, FLRT2, FLT3, FLT4, FN1, FNDC1, FNTA, FOLH1, FOLR1, FOLR2, FOLR3, FOXJ3, FOXO1, FRZB, FSHB, FST, FSTL1, FSTL3, FUCA1, FUOM, FURIN, FUT1, FUT8, FXN, FXYD5, GAL, GALNT10, GALNT2, GALNT3, GALNT5, GART, GAS2, GAS6, GASK1A, GATD3, GBP1, GBP2, GBP4, GC, GCHFR, GCLM, GCNT1, GDF15, GDNF, GFAP, GFER, GFRA1, GFRA2, GFRA3, GFRAL, GGACT, GGCT, GGH, GGT1, GGT5, GHR, GHRL, GIMAP7, GIMAP8, GIP, GIPC2, GIPC3, GIT1, GLB1, GLO1, GLRX, GLRX5, GLT8D2, GM2A, GMFG, GMPR, GNAS, GNLY, GNPDA1, GNPDA2, GOLGA3, GOLM2, GORASP2, GP2, GP5, GP6, GPA33, GPC1, GPC5, GPHA2, GPIHBP1, GPNMB, GPR158, GPR15LG, GPR37, GPRC5C, GRAP2, GRHPR, GRIK2, GRK5, GRN, GRP, GRPEL1, GSR, GSTA1, GSTA3, GSTP1, GSTT2B, GYS1, GZMA, GZMB, GZMH, HADH, HAVCR1, HBEGF, HBQ1, HBZ, HCLS1, HDDC2, HDGF, HDGFL2, HEBP1, HEG1, HEXIM1, HGF, HGFAC, HIP1R, HJV, HLA-A, HLA-DRA, HLA-E, HMBS, HMCN2, HMOX1, HMOX2, HNMT, HPCAL1, HPGDS, HPSE, HRG, HS1BP3, HS3ST3B1, HS6ST1, HSBP1, HSD17B14, HSDL2, HSPA2, HSPB1, HSPG2, HYAL1, HYOU1, ICAM1, ICAM2, ICAM3, ICAM4, ICAM5, ICOSLG, IDI2, IDO1, IDUA, IFI30, IFIT3, IFNAR1, IFNGR1, IFNGR2, IFNL1, IFNLR1, IGDCC4, IGF1R, IGF2R, IGFBP1, IGFBP2, IGFBP3, IGFBP4, IGFBP6, IGFBP7, IGFBPL1, IGHMBP2, IGSF21, IGSF3, IGSF8, IGSF9, IL10, IL10RA, IL10RB, IL12B, IL12RB1, IL15RA, IL16, IL17C, IL17D, IL17F, IL17RA, IL17RB, IL18, IL18BP, IL18R1, IL19, IL1R1, IL1R2, IL1RAP, IL1RN, IL20RB, IL22, IL22RA1, IL2RA, IL31RA, IL32, IL33R, IL34, IL36A, IL36G, IL36R, IL4R, IL5RA, IL6R, IL6ST, IL7, IL7R, IMMT, IMPA1, ING1, INHBB, INHBC, INPP5D, INSL3, INSL4, INSL5, INSR, IPCEF1, IQGAP2, ISLR2, ISM1, IST1, ITGA11, ITGA2, ITGA5, ITGA6, ITGAL, ITGAM, ITGAV, ITGB2, ITGB5, ITGB6, ITGB7, ITGBL1, ITIH1, ITIH3, ITIH4, ITIH5, ITPA, ITPR1, JAM2, JAM3, JPT2, KAZALD1, KCTD5, KDR, KEL, KHK, KIAA0319, KIFBP, KIR2DL2, KIR2DS4, KIR3DL1, KIR3DL2, KIRREL2, KIT, KITLG, KLB, KLK1, KLK10, KLK11, KLK12, KLK13, KLK14, KLK15, KLK3, KLK4, KLK6, KLK7, KLK8, KLKB1, KLRD1, KLRK1, KRT18, KRT19, KRT5, KYAT1, KYNU, LACRT, LAG3, LAIR1, LAIR2, LAMA4, LAMB1, LAMP1, LAMP3, LAP3, LAT, LATS1, LAYN, LBP, LCAT, LCN15, LCP1, LDLR, LDLRAP1, LECT2, LEFTY2, LEP, LEPR, LGALS1, LGALS3, LGALS3BP, LGALS4, LGALS8, LGALS9, LGMN, LHB, LHPP, LIF, LIFR, LILRA2, LILRA3, LILRA5, LILRA6, LILRB1, LILRB2, LILRB4, LILRB5, LIPF, LMNB2, LMOD1, LONP1, LPA, LPCAT2, LPL, LPO, LRCH4, LRG1, LRIG1, LRIG3, LRP11, LRPAP1, LRRC25, LRRC37A2, LRRC38, LRRFIP1, LRRN1, LRTM2, LSP1, LTA, LTA4H, LTB, LTBP2, LTBP3, LTBR, LUZP2, LXN, LY6D, LY75, LY9, LY96, LYAR, LYPD3, LYPD8, LYSMD3, LYVE1, LYZL2, LZTFL1, M6PR, MAMDC2, MAN1A2, MAN2B2, MANF, MANSC4, MAP2, MAP2K1, MAP4K5, MAPK13, MAPK9, MAPKAPK2, MARCO, MASP1, MATN2, MATN3, MAVS, MAX, MBL2, MCAM, MCEE, MCFD2, MDGA1, MDH1, MECR, MEGF10, MEGF11, MEGF9, MELTF, MEP1A, MEP1B, MEPE, MERTK, MET, METAP2, MFAP4, MFGE8, MGLL, MGMT, MIA, MICALL2, MIF, MILR1, MINDY1, MINK1, MITD1, MLN, MME, MMP1, MMP10, MMP12, MMP13, MMP3, MMP7, MMP8, MMP9, MMUT, MNDA, MOCS2, MOG, MPHOSPH8, MPI, MPO, MRI1, MSLN, MSMB, MSRA, MST1, MTHFSD, MTIF3, MTSS1, MTSS2, MTUS1, MUC13, MUC16, MUC2, MYBPC2, MYDGF, MYO9B, MYOC, MYOM3, MZB1, NAAA, NADK, NAGK, NAGPA, NAP1L4, NAPRT, NBL1, NCAM1, NCAM2, NCAN, NCR1, NCR3LG1, NCS1, NECTIN2, NECTIN4, NELL1, NELL2, NEO1, NEXN, NFASC, NFATC1, NFE2, NFKB1, NFKBIE, NFU1, NHERF1, NHERF2, NID1, NID2, NINJ1, NIT1, NMI, NOS1, NOS2, NOS3, NOTCH2, NPHS1, NPL, NPPB, NPPC, NPTX1, NPTX2, NPTXR, NPY, NRCAM, NRP1, NRP2, NRTN, NSFL1C, NT5C, NT5C3A, NT5E, NTF3, NTRK3, NUB1, NUCB2, NUDT15, NUDT16, NUDT2, NUDT5, NUMB, OBP2B, OCLN, ODAM, OGA, OGN, OLFM4, OMD, OMG, OMP, OPLAH, ORM1, OSCAR, OSM, OSMR, OSTN, OTOA, OXCT1, OXT, P4HB, PACS2, PADI2, PADI4, PAEP, PAG1, PALM, PALM2AKAP2, PAM, PAMR1, PAPPA, PARD3, PARK7, PARP1, PBK, PBLD, PBXIP1, PCBD1, PCBP2, PCDH1, PCDH12, PCDH17, PCDH7, PCDH9, PCDHB15, PCOLCE, PCSK7, PCSK9, PDCD1, PDCD1LG2, PDCD5, PDCD6, PDE5A, PDGFA, PDGFC, PDGFRA, PDGFRB, PDIA3, PDIA4, PDIA5, PDZD2, PDZK1, PEAR1, PECAM1, PECR, PENK, PEPD, PER3, PF4, PFKFB2, PGA4, PGD, PGF, PGLYRP1, PGLYRP2, PGLYRP4, PHACTR2, PHLDB1, PI16, PI3, PIBF1, PIGR, PIK3AP1, PIK3IP1, PILRA, PILRB, PINLYP, PKD2, PKLR, PKN3, PLA2G15, PLA2G1B, PLA2G2A, PLA2G4A, PLAT, PLAUR, PLB1, PLCB2, PLEKHO1, PLIN3, PLSCR3, PLTP, PLXDC1, PLXDC2, PLXNA4, PLXNB2, PM20D1, PMM2, PMS1, PNLIPRP1, PNLIPRP2, PODXL, PODXL2, POMC, PON1, PON2, PON3, POSTN, PPCDC, PPIE, PPL, PPM1F, PPME1, PPP1R14A, PPP1R14D, PPP2R5A, PRAP1, PRDX1, PRDX2, PRDX3, PRDX6, PRELP, PRG2, PRG3, PRKAB1, PRKG1, PRND, PROC, PROCR, PROK1, PRR4, PRRT3, PRSS2, PRSS22, PRSS27, PRSS53, PRSS8, PRTFDC1, PRTG, PRTN3, PSAP, PSAPL1, PSCA, PSG1, PSMD5, PSMD9, PSME1, PSME2, PSMG4, PSRC1, PSTPIP2, PTGES2, PTGR1, PTN, PTPRB, PTPRC, PTPRF, PTPRH, PTPRK, PTPRM, PTPRN2, PTPRS, PTPRZ1, PTS, PTX3, PVALB, PVR, PXDNL, PXN, PYDC1, PYY, PZP, QDPR, QPCT, QSOX1, RAB11FIP3, RAB2B, RAB6A, RABEP1, RABEPK, RABGAP1L, RAD23B, RALB, RALY, RANBP1, RARRES1, RARRES2, RASSF2, RBKS, RBM17, RBP1, RBP2, RBP5, RBP7, RBPMS2, RECK, REEP4, REG1A, REG1B, REG3A, REG3G, REG4, RELT, REN, RET, RETN, RGMA, RGMB, RHOC, RIDA, RIGI, RILP, RILPL2, RLN2, RNASE1, RNASE10, RNASE3, RNASE4, RNASE6, RNASEH2A, RNASET2, RNF149, RNF43, ROBO1, ROBO2, ROBO4, ROR1, RPA2, RPE, RPL14, RRM2, RRM2B, RSPO1, RSPO3, RTBDN, RTN4IP1, RTN4R, RWDD1, S100A11, S100A12, S100A13, S100A14, S100A16, S100A4, S100P, SAA4, SAMD9L, SAT2, SAXO6, SBSN, SCAMP3, SCARA5, SCARB2, SCARF1, SCARF2, SCG3, SCGB1A1, SCGB3A1, SCGB3A2, SCGN, SCLY, SCN4B, SCP2, SCPEP1, SCRG1, SCRN1, SCT, SDC1, SDC4, SDCCAG8, SDHB, SDK2, SEC31A, SEL1L, SELE, SELENOP, SELL, SELP, SEMA3F, SEMA4D, SEMA6C, SEMA7A, SEPTIN8, SEPTIN9, SERPINA1, SERPINA11, SERPINA12, SERPINA3, SERPINA4, SERPINA5, SERPINA6, SERPINA9, SERPINB1, SERPINB5, SERPINB6, SERPINB8, SERPINB9, SERPINE1, SERPINE2, SERPINF1, SERPINF2, SERPING1, SERPINH1, SERPINI1, SERPINI2, SESTD1, SETMAR, SEZ6, SEZ6L, SEZ6L2, SF3B4, SFRP1, SFRP4, SFTPA1, SFTPA2, SFTPD, SGSH, SH2B3, SH3BP1, SH3GLB2, SHBG, SHH, SHISA5, SHMT1, SHPK, SIAE, SIGLEC1, SIGLEC10, SIGLEC5, SIGLEC6, SIGLEC7, SIGLEC8, SIGLEC9, SIL1, SIRPA, SIRPB1, SIRT2, SKAP1, SLAMF1, SLAMF6, SLAMF7, SLAMF8, SLC16A1, SLC27A4, SLC39A14, SLC39A5, SLC4A1, SLIT2, SLITRK1, SLITRK6, SLMAP, SLURP1, SMAD1, SMAD3, SMOC1, SMOC2, SMPD1, SMPD3, SMPDL3A, SNAP25, SNAP29, SNCA, SNCG, SNED1, SNX15, SNX18, SNX2, SNX9, SOD2, SOD3, SORBS1, SORCS2, SORT1, SOST, SPAG1, SPARCL1, SPINK1, SPINK2, SPINK4, SPINK5, SPINK6, SPINK8, SPINT1, SPINT2, SPINT3, SPOCK1, SPON1, SPON2, SPP1, SPRED2, SPRR3, SPRY2, SPTLC1, SRP14, SSC4D, SSC5D, ST13, ST3GAL1, ST6GAL1, ST8SIA1, STAB2, STAT2, STC1, STC2, STK4, STX16, STX7, STX8, STXBP1, SUGP1, SULT1A1, SULT2A1, SUMF1, SUMF2, SUSD2, SUSD4, SUSD5, SV2A, SWAP70, TACC3, TACSTD2, TAFA5, TANK, TARBP2, TBC1D17, TBC1D23, TBCA, TBCB, TBCC, TCL1A, TCN1, TCN2, TCTN3, TDP1, TDRKH, TEF, TEK, TEX101, TF, TFF1, TFF2, TFPI, TFPI2, TFRC, TG, TGFA, TGFB1, TGFB2, TGFBI, TGFBR2, TGFBR3, TGM2, TGOLN2, THBD, THBS2, THBS4, THOP1, THPO, THTPA, THY1, TIE1, TIGAR, TIGIT, TIMD4, TIMM10, TIMP2, TIMP3, TIMP4, TINAGL1, TIPE2, TJAP1, TK1, TLR1, TLR3, TLR4, TMED8, TMEM106A, TMEM132A, TMEM25, TMPRSS11D, TMPRSS15, TMPRSS5, TNC, TNFAIP8, TNFRSF10A, TNFRSF10B, TNFRSF11A, TNFRSF11B, TNFRSF12A, TNFRSF13B, TNFRSF13C, TNFRSF14, TNFRSF17, TNFRSF19, TNFRSF1A, TNFRSF1B, TNFRSF4, TNFRSF6B, TNFRSF8, TNFRSF9, TNFSF10, TNFSF11, TNFSF12, TNFSF13, TNFSF13B, TNFSF14, TNFSF8, TNIP1, TNN, TNR, TNXB, TOP2B, TOR1AIP1, TP53, TP53I3, TPK1, TPMT, TPPP3, TPSAB1, TPSD1, TRDMT1, TREH, TREML2, TRIM25, TRIM40, TRIM5, TRIM58, TSC22D1, TSPAN15, TSPAN8, TSPYL1, TST, TTF2, TTR, TWF2, TXNDC15, TXNDC5, TXNDC9, TYMP, TYRO3, TYRP1, UBE2L6, ULBP2, UMOD, UNC5D, UROD, UROS, USP28, USP8, UXS1, VAMP5, VAMP8, VASH1, VASN, VAT1, VAV3, VCAM1, VCAN, VEGFA, VEGFB, VGF, VIT, VMO1, VNN1, VNN2, VPS4B, VSIG10, VSIG10L, VSIG2, VSIR, VSNL1, VSTM1, VSTM2L, VTCN1, VTI1A, VWA1, VWC2, VWC2L, VWF, WARS1, WASF1, WASF3, WASHC3, WFDC1, WFDC12, WFDC2, WFIKKN1, WFIKKN2, WIF1, WNT9A, WWP2, XCL1, XRCC4, YAP1, YES1, YJU2, YOD1, ZBP1, ZBTB16, ZBTB17, ZFYVE19, ZP3, ZPR1

Column: 44161_2024_545_MOESM2_ESM.xlsx-Table_1-Table_1_Proteins_associated_with_combined_incident_CVD-endpoint_in_the_UKB_in_both_discovery_and_validation_cohorts_at_FDR_0_05
Genes (628): A1BG, ACE2, ACTA2, ACTN2, ACVRL1, ADA2, ADAM12, ADAM8, ADAM9, ADAMTS15, ADAMTS4, ADAMTS8, ADAMTSL2, ADGRD1, ADGRF5, ADGRG1, ADGRG2, ADM, AGR2, AGRN, ALDH5A1, ALPP, AMBP, AMIGO2, ANG, ANGPT2, ANGPTL1, ANGPTL2, ANGPTL4, ANXA10, APOA2, AREG, ASAH1, ASGR1, ASGR2, ATRAID, B2M, B3GNT7, B4GALT1, B4GAT1, BAIAP2, BAMBI, BCAM, BCAN, BCAT1, BCL2L11, BMP6, BMPER, BPIFB1, BRK1, BSG, BST2, BTN2A1, BTN3A2, C1QTNF1, C7, C9, CA12, CA14, CA6, CA9, CALCA, CALCB, CANT1, CAPG, CBLN4, CCDC80, CCL11, CCL14, CCL15, CCL16, CCL17, CCL18, CCL20, CCL21, CCL22, CCL23, CCL25, CCL28, CCL3, CCL4, CCL7, CCL8, CCN1, CCN3, CCN4, CCN5, CD14, CD160, CD163, CD27, CD274, CD300A, CD300C, CD300E, CD300LF, CD302, CD34, CD38, CD4, CD40, CD59, CD7, CD70, CD72, CD74, CD79B, CD80, CD83, CD93, CD99L2, CDCP1, CDH1, CDH2, CDSN, CEACAM1, CEACAM16, CEACAM21, CEACAM5, CEACAM6, CFB, CFD, CFH, CFHR5, CFI, CGA, CGREF1, CHCHD10, CHCHD6, CHGA, CHGB, CHI3L1, CHRDL1, CILP, CIT, CKAP4, CKB, CLEC14A, CLEC1A, CLEC3B, CLEC4D, CLEC5A, CLEC6A, CLEC7A, CLGN, CLMP, CLSTN2, CLSTN3, CNTN1, CNTN3, CNTN5, COL15A1, COL18A1, COL4A1, COL5A1, COL6A3, COLEC12, COX6B1, CPVL, CPXM2, CREG1, CRELD1, CRHBP, CRIM1, CSF1, CST3, CSTB, CTHRC1, CTSB, CTSC, CTSD, CTSL, CTSS, CTSZ, CWC15, CX3CL1, CXADR, CXCL10, CXCL11, CXCL12, CXCL13, CXCL16, CXCL17, CXCL8, CXCL9, CYB5A, DDAH1, DLL1, DMD, DNM3, DNMBP, DPP4, DPP6, DPP7, DPY30, DRAXIN, DSC2, DTNB, DTX3, ECHS1, EDA2R, EDAR, EDN1, EFCAB14, EFEMP1, EFHD1, EFNA1, EFNA4, EGFL7, EGFR, ELN, ENPP2, ENPP5, ENPP6, EPHA2, EPHB4, EPO, EPS8L2, ESAM, F9, FABP1, FABP2, FABP3, FABP4, FAM20A, FAM3C, FAP, FAS, FBLN2, FCAR, FCGR2A, FCRLB, FGA, FGF21, FGF23, FGFR2, FGL1, FKBP4, FLRT2, FLT1, FST, FSTL1, FSTL3, FURIN, FUS, GALNT10, GAS6, GAST, GBP1, GCHFR, GCNT1, GDF15, GFRA1, GGT1, GGT5, GH1, GHR, GIP, GIPC2, GM2A, GOLM2, GPR37, GRN, GRPEL1, GSR, GUCA2A, HAVCR1, HAVCR2, HEPH, HGF, HIP1R, HLA-A, HNMT, HPGDS, HRC, HS6ST1, HSPB6, HSPG2, HTRA2, HYAL1, ICAM1, ICAM5, IFI30, IFNG, IGDCC4, IGF1R, IGF2R, IGFBP1, IGFBP2, IGFBP4, IGFBP7, IGFBPL1, IGSF3, IGSF8, IL10, IL10RB, IL12RB1, IL15, IL15RA, IL17C, IL18, IL18BP, IL18R1, IL19, IL1R1, IL1RN, IL22, IL2RA, IL33R, IL36G, IL36R, IL4R, IL6, IL6ST, IMMT, INHBB, INSL4, INSL5, INSR, ISM1, ITGA11, ITGA5, ITGAV, ITGBL1, ITIH3, ITIH4, JAM2, JAM3, KIF1C, KIR2DL2, KIR2DL3, KIT, KLK10, KLK11, KLK4, KLK8, KLRB1, KRT19, LAG3, LAIR1, LAMA4, LAMP3, LAYN, LBP, LBR, LCN2, LETM1, LGALS1, LGALS4, LGALS9, LGMN, LIFR, LILRA5, LILRB4, LMNB2, LMOD1, LRG1, LRIG1, LRP11, LRRC25, LRRN1, LTBP2, LTBP3, LTBR, LY6D, LY9, LY96, MAD1L1, MAMDC2, MANSC1, MAP2, MARCO, MATN2, MCFD2, MDK, MFAP4, MFAP5, MILR1, MLN, MMP10, MMP12, MMP3, MMP7, MPO, MRC1, MSLN, MSMB, MSR1, MSTN, MTUS1, MZB1, NBL1, NCAN, NCR1, NCR3LG1, NECTIN2, NECTIN4, NEFL, NFASC, NHLRC3, NID1, NMI, NOS1, NOS3, NPC2, NPDC1, NPL, NPPB, NPPC, NRP1, NRP2, NT5C1A, NTF3, NUCB2, OCLN, OGN, OMG, ORM1, OSCAR, OSMR, P4HB, PALM, PALM2AKAP2, PCSK9, PDCD1, PDGFRA, PDZK1, PENK, PGA4, PGF, PGLYRP1, PHLDB1, PHOSPHO1, PI3, PIGR, PIK3IP1, PILRA, PILRB, PKD2, PLA2G15, PLA2G2A, PLAT, PLAUR, POF1B, POLR2F, PON2, PON3, PPP1R14D, PPP3R1, PRAP1, PRCP, PRG2, PRSS8, PRTN3, PSAP, PSG1, PTGDS, PTK7, PTN, PTPN1, PTPRN2, PTX3, PVR, PXN, PYY, QPCT, QSOX1, RARRES1, RARRES2, RBFOX3, RBP2, RBP5, RCC1, REG1A, REG1B, REG3A, REG4, RELT, REN, RET, RETN, RNASE1, RNASE10, RNASE3, RNASE4, RNASE6, RNASET2, RNF149, RRM2, RSPO1, RSPO3, RTBDN, S100A11, SBSN, SCARB2, SCARF1, SCARF2, SCG2, SCGB3A1, SCGB3A2, SCPEP1, SCRG1, SDC1, SEL1L, SELENOP, SEMA3F, SEPTIN8, SERPINA1, SERPINA11, SERPINA3, SERPINA4, SERPINE1, SERPING1, SEZ6L2, SFRP1, SFTPA2, SFTPD, SHISA5, SIAE, SIGLEC1, SIGLEC10, SIGLEC7, SIGLEC8, SIL1, SIRPB1, SLAMF1, SLAMF7, SLAMF8, SLC39A14, SLC39A5, SMOC1, SMOC2, SMPD1, SMTN, SNCG, SOD2, SORBS1, SORCS2, SORT1, SPINK1, SPINK2, SPINK4, SPINT1, SPINT2, SPON1, SPON2, SPP1, SRPX, SSC4D, ST3GAL1, ST6GAL1, STAB2, STC1, SUSD2, SWAP70, TAFA5, TCN2, TFF1, TFF2, TFF3, TFPI, TFPI2, TFRC, TGFA, TGFB1, TGFBR2, THBS2, TIGAR, TIGIT, TIMP1, TIMP4, TINAGL1, TMPRSS11D, TMSB10, TNC, TNF, TNFAIP2, TNFRSF10A, TNFRSF10B, TNFRSF11A, TNFRSF11B, TNFRSF12A, TNFRSF13B, TNFRSF14, TNFRSF17, TNFRSF19, TNFRSF1A, TNFRSF1B, TNFRSF21, TNFRSF4, TNFRSF6B, TNFRSF8, TNFRSF9, TNFSF13, TNFSF13B, TNNI3, TOMM20, TPP1, TREM2, TTR, TXNDC15, TXNDC5, TYMP, UBE2L6, ULBP2, UMOD, USP28, VCAM1, VEGFA, VEGFB, VEGFD, VIT, VMO1, VSIG2, VSIG4, VSTM1, VWA1, VWC2, VWF, WARS1, WFDC12, WFDC2, WFIKKN1, WIF1, WNT9A, XCL1, YAP1, ZBTB17

Column: 44161_2024_545_MOESM2_ESM.xlsx-Table_6-Table_6_Proteins_associated_with_at_least_one_incident_CVD_outcome_after_Bonferroni_correction_in_the_UKB; 44161_2024_545_MOESM2_ESM.xlsx-Table_7-Table_7_Overlapped_proteins_associated_with_the_three_incident_CVD_outcomes_after_Bonferroni_correction_in_the_UKB
Genes (689): ACE2, ACTA2, ACTN2, ACVRL1, ADA2, ADAM12, ADAM8, ADAM9, ADAMTS13, ADAMTS4, ADAMTS8, ADAMTSL2, ADGRD1, ADGRF5, ADGRG1, ADGRG2, ADIPOQ, ADM, AGR2, AGRN, AGRP, ALDH3A1, AMBP, ANG, ANGPT2, ANGPTL1, ANGPTL2, ANGPTL3, ANGPTL4, ANXA10, AOC3, APBB1IP, APLP1, APOA2, AREG, ARHGEF5, ASGR1, ASGR2, ATRAID, AZU1, B2M, B3GNT7, B4GALT1, BAIAP2, BAMBI, BCAM, BCAN, BCAT1, BCL2L15, BGLAP, BMP10, BMPER, BNIP3L, BPIFA2, BRK1, BSG, BST2, BTN2A1, BTN3A2, C1QA, C1QTNF1, C1QTNF5, C7, C9, CA14, CA6, CALB2, CALCA, CALCB, CANT1, CAPG, CCDC80, CCL11, CCL14, CCL15, CCL16, CCL17, CCL18, CCL19, CCL20, CCL21, CCL22, CCL23, CCL25, CCL27, CCL28, CCL3, CCL4, CCL7, CCL8, CCN1, CCN3, CCN4, CCN5, CD14, CD160, CD163, CD27, CD274, CD276, CD300A, CD300C, CD300E, CD300LF, CD302, CD34, CD38, CD4, CD40, CD46, CD59, CD7, CD70, CD72, CD74, CD79B, CD80, CD83, CD93, CD99, CD99L2, CDCP1, CDH2, CEACAM1, CEACAM16, CEACAM5, CEACAM6, CEACAM8, CFB, CFD, CFH, CFHR5, CFP, CGA, CHCHD10, CHCHD6, CHGA, CHGB, CHI3L1, CHRDL1, CILP, CKAP4, CKB, CLEC11A, CLEC14A, CLEC1A, CLEC3B, CLEC4D, CLEC5A, CLEC6A, CLEC7A, CLGN, CLMP, CLSTN2, CLSTN3, CNTN1, CNTN3, CNTN5, COL18A1, COL4A1, COL5A1, COL6A3, COLEC12, CPXM1, CPXM2, CRELD1, CRELD2, CRHBP, CRIM1, CRIP2, CRTAM, CSF1, CSPG4, CST3, CST7, CSTB, CTHRC1, CTSD, CTSL, CTSO, CTSS, CTSV, CTSZ, CX3CL1, CXADR, CXCL10, CXCL11, CXCL12, CXCL13, CXCL16, CXCL17, CXCL8, CXCL9, CYB5R2, DCBLD2, DCTPP1, DDAH1, DDR1, DLK1, DLL1, DMD, DNER, DNMBP, DPP4, DPP7, DPT, DPY30, DRAXIN, DSC2, DTNB, DTX3, ECHS1, EDA2R, EDAR, EDN1, EFCAB14, EFEMP1, EFHD1, EFNA1, EFNA4, EGFL7, EGFLAM, EGFR, EGLN1, EIF4EBP1, ELN, ENAH, ENG, ENPP2, ENPP5, ENPP6, EPHA2, EPHB4, EPO, EPS8L2, ERMAP, ESAM, ESM1, F10, F7, FABP1, FABP2, FABP3, FABP4, FABP5, FAM20A, FAM3C, FAS, FBLN2, FCAR, FCN1, FCRLB, FGA, FGF21, FGF23, FGF5, FGFR2, FGL1, FGR, FKBP4, FLRT2, FLT1, FOLR1, FST, FSTL1, FSTL3, FURIN, FUS, GALNT10, GALNT5, GAS6, GAST, GCHFR, GCNT1, GDF15, GDNF, GFRA1, GGT1, GGT5, GHR, GIPC2, GLA, GM2A, GOLM2, GPKOW, GPR37, GPRC5C, GRN, GRPEL1, GSN, GSR, GUCA2A, HAVCR1, HAVCR2, HGF, HIP1R, HMOX2, HNMT, HPGDS, HRC, HS6ST1, HSPB6, HSPG2, HYAL1, HYOU1, ICAM1, ICAM2, ICAM3, ICAM5, IFI30, IFNG, IFNL1, IGDCC4, IGF1R, IGF2R, IGFBP1, IGFBP2, IGFBP4, IGFBP7, IGFBPL1, IGSF3, IGSF8, IL10, IL10RB, IL12B, IL12RB1, IL15, IL15RA, IL16, IL17C, IL18, IL18BP, IL18R1, IL19, IL1R1, IL1RN, IL22, IL2RA, IL33R, IL36R, IL4R, IL6, IL6ST, IMMT, INHBB, INSL4, INSL5, ITGA11, ITGA5, ITGBL1, ITIH3, ITIH4, JAM2, JAM3, KIF1C, KIT, KITLG, KLK10, KLK11, KLK14, KLK4, KLRD1, KRT19, LAG3, LAIR1, LAMA4, LAMP3, LAYN, LBP, LBR, LCN2, LCP1, LECT2, LEPR, LGALS1, LGALS3, LGALS4, LGALS9, LGMN, LIFR, LILRA5, LILRB4, LMNB1, LMNB2, LMOD1, LPCAT2, LRG1, LRIG1, LRP11, LRRC25, LRRN1, LRTM2, LTA4H, LTBP2, LTBP3, LTBR, LY6D, LY9, LY96, MAD1L1, MAMDC2, MANSC1, MAPK13, MARCO, MATN2, MB, MCFD2, MDK, MEP1B, MFAP4, MFAP5, MILR1, MMP1, MMP10, MMP12, MMP3, MMP7, MMP8, MMP9, MPO, MRC1, MSLN, MSR1, MSTN, MTUS1, MVK, MYBPC1, MYL11, MYL3, MZB1, NADK, NBL1, NCAN, NCR1, NCR3LG1, NDUFS6, NECTIN2, NECTIN4, NEFL, NELL1, NFASC, NHLRC3, NID1, NID2, NME3, NMI, NOS1, NOS3, NOTCH3, NPC2, NPDC1, NPL, NPPB, NRP1, NRP2, NT5C1A, NT5E, NTF3, NTRK2, NUCB2, OCLN, OGN, OLR1, OMG, ORM1, OSCAR, OSM, OSMR, OXCT1, PADI2, PALM, PALM2AKAP2, PAM, PCSK9, PDCD1, PDCD1LG2, PDGFRA, PENK, PGA4, PGD, PGF, PGLYRP1, PHOSPHO1, PI3, PIGR, PIK3IP1, PILRA, PILRB, PKD1, PKD2, PLA2G15, PLA2G2A, PLAT, PLAUR, PLXNB2, POF1B, POLR2F, PPP1R14D, PPP3R1, PRAP1, PRG2, PRL, PROS1, PRSS2, PRSS8, PRTG, PRTN3, PSAP, PSG1, PTGDS, PTK7, PTN, PTPRN2, PTX3, PVR, PXN, PYY, QPCT, QSOX1, RAB44, RALY, RARRES2, RBFOX3, RBP2, RBP5, RBP7, RCC1, REG1A, REG1B, REG3A, REG4, RELT, REN, RET, RETN, RNASE1, RNASE10, RNASE3, RNASE4, RNASE6, RNASET2, RNF149, ROBO2, RRM2, RSPO1, RSPO3, S100A11, S100A12, S100P, SCARA5, SCARB2, SCARF1, SCARF2, SCG2, SCGB3A1, SCPEP1, SCRG1, SDC1, SEL1L, SELENOP, SELP, SEMA3F, SEPTIN8, SERPINA11, SERPINA3, SERPINA4, SERPINB8, SERPIND1, SERPINE1, SETMAR, SEZ6L2, SFRP1, SFTPA2, SFTPD, SHISA5, SIAE, SIGLEC1, SIGLEC10, SIGLEC7, SIGLEC8, SIL1, SIRPB1, SLAMF1, SLAMF7, SLAMF8, SLC39A14, SLC39A5, SLITRK1, SLURP1, SMNDC1, SMOC1, SMOC2, SMPD1, SNCG, SNRPB2, SORBS1, SORCS2, SORT1, SPINK1, SPINK4, SPINT1, SPINT2, SPON1, SPON2, SPP1, SRPX, SSC4D, ST3GAL1, ST6GAL1, STAB2, STC1, STX8, SULT2A1, TAFA5, TCN2, TCOF1, TFF1, TFF2, TFF3, TFPI, TFPI2, TFRC, TGFA, TGFB1, TGFBR2, THBS2, THY1, TIGAR, TIMD4, TIMP1, TIMP4, TINAGL1, TMSB10, TNC, TNF, TNFAIP2, TNFRSF10A, TNFRSF10B, TNFRSF11A, TNFRSF11B, TNFRSF12A, TNFRSF13B, TNFRSF14, TNFRSF17, TNFRSF19, TNFRSF1A, TNFRSF1B, TNFRSF21, TNFRSF4, TNFRSF6B, TNFRSF8, TNFRSF9, TNFSF13, TNFSF13B, TNFSF14, TNN, TNNI3, TPP1, TREM2, TRIAP1, TTR, TXNDC15, TXNDC5, ULBP2, UMOD, USP28, VAMP5, VCAM1, VCAN, VEGFA, VEGFB, VEGFD, VMO1, VSIG2, VSIG4, VSTM1, VWA1, VWC2, VWF, WARS1, WFDC2, WFIKKN1, WIF1, WNT9A, XCL1, XG, YAP1, ZBP1, ZBTB17
